Source: Rummagene, which extracts columns of genes from supplementary tables. Genes are given as human symbols even where the study used another organism, and not in the table's order.

Genes (6): CLTA, EDIL3, GAPDH, HAPLN1, HIP1, RAPGEF1
Column: 10238_2025_Article_1689.nxml-Table_1-Gene

Paper: PMC12081531
